Paper: PMC5963122
Gene lists read by software from the paper's tables and supplementary files (Rummagene). Names were converted to human gene symbols, whatever the organism studied; row order is not kept.

Column: Data_Sheet_2.docx-0-Gene
Caption: Click here for additional data file
Genes (23): SMARCA4, HELT, CNTN4, PSEN1, PTPRF, GJB6, TFAP2B, NPC1, EPHA7, SCN3A, SPG7, ALDOA, MYOC, LRRTM3, CACNA1I, CYP2D6, MFN2, TSC2, CACNA1H, ABCA1, RET, FXN, MCCC1
